Source: Rummagene, which extracts columns of genes from supplementary tables. Genes are given as human symbols even where the study used another organism, and not in the table's order.

Genes (15): ACTL6A, ATP6V1B2, FDPS, FTSJ3, GGPS1, HCFC1, HDAC3, METAP2, METTL3, POLR1C, PRMT5, RPL19, TUBG1, WDR75, WDR82
Column: 41388_2021_Article_1882.nxml--Gene_symbol
Caption: There were 44 common dropout essential genes in POP92 and POP66 (Fig. 2A, Table **1**)  Essential genes for both colon CSC-enriched spheroids propagation in vitroHUWE1RTF1POLA1CHEK1FBLTAF1RRM1RUVBL1TRMT112U2AF1RBBP5TUBB3PSMD2BRAF

Genes (15): DDB1, DMAP1, DR1, HMGCR, NAA50, NOP2, PHB1, RNF20, RPL3, RPL4, RPL8, RUVBL2, SUDS3, WDR5, WDR74
Column: 41388_2021_Article_1882.nxml--Gene_symbol_1

Genes (14): BRAF, CHEK1, FBL, HUWE1, POLA1, PSMD2, RBBP5, RRM1, RTF1, RUVBL1, TAF1, TRMT112, TUBB3, U2AF1
Column: 41388_2021_Article_1882.nxml--Gene_symbol_2

Paper: PMC8639446
